Paper: PMC10665370
Gene lists read by software from the paper's tables and supplementary files (Rummagene). Names were converted to human gene symbols, whatever the organism studied; row order is not kept.

Column: 41598_2023_Article_46711.nxml--Gene_name
Caption: The five common genes between two datasets, GEO1268**4**  Common genes between GSE126848 And GSE48452 validated in other datasetsAKR1B10DHRS2UGT2B17IGFBP1NR4A2ZNF653ZEB2
Genes (7): AKR1B10, DHRS2, IGFBP1, NR4A2, UGT2B17, ZEB2, ZNF653
